Source: Rummagene, which extracts columns of genes from supplementary tables. Genes are given as human symbols even where the study used another organism, and not in the table's order.

Genes (36): GADD45G CSNK1D JUND NFKBIA ICAM1 MAP2K3 HSPA5 AREG IL1R1 TOM1 IFITM3 NOP2 NFKBIB NFKB2 FOSL1 DDIT3 SNAI1 RAB11FIP1 RELB TUBB4B MARCKS ATF3 NFKBIE HBEGF MCL1 USP2 FSCN1 F3 GABARAPL1 ERG ULK1 GADD45B CSF1 HDAC5 IL1R2 PRKCD
Column: viruses-16-01211.nxml-Table_2-Gene_Symbol

Paper: PMC11358892
